Paper: PMC13772448
Source: Rummagene, which extracts columns of genes from supplementary tables. Genes are given as human symbols even where the study used another organism, and not in the table's order.

Column: 12974_2026_4003_MOESM1_ESM.xlsx-Aβ_vs_Control-Gene_symbol
Genes (407): ACACA, ACAD9, ADAM9, ADI1, AFAP1, AGRN, AHNAK, AJUBA, AK6, AKR1B1, ALCAM, AMOTL2, ANXA1, ANXA3, ANXA4, AP2M1, AP3S1, AP4S1, API5, ARHGAP1, ARHGAP18, ARPC3, ATP1A1, ATP6V1H, BAG6, BASP1, BAX, BCAT1, BCL2L1, BID, BLM, BNC1, BNIP1, BNIP3L, BTF3, BZW2, C12orf57, CALD1, CANX, CAPN1, CAPNS1, CAPZA2, CASP3, CAV1, CAVIN1, CC2D1A, CCDC80, CCN1, CCN2, CDC42, CDK6, CDKN2A, CETN2, CHLSN, CIT, CKAP5, CLIC1, CLTC, CNN2, COL1A1, COL1A2, COL4A2, COPB1, COPG1, COPG2, COPS2, COX7A2, CPOX, CRTAP, CSE1L, CSRP2, CTNNA1, CTNNB1, CTNND1, CTSA, CTSB, CTSD, CUL4B, DCBLD2, DCTN3, DDA1, DDAH2, DDX21, DEK, DFFA, DHFR, DHPS, DKK3, DLGAP5, DNAJA1, DNAJB11, DOHH, DRG1, DUT, DYNC1H1, DYNLT1, ECH1, EDC4, EDF1, EEF1B2, EEF1G, EHD1, EHD2, EIF1AD, EIF3K, EIF4G1, ELOB, ENSA, EPB41L1, ERCC6, ERLEC1, ERP29, ESYT2, FAM133B, FAU, FBLL1, FDPS, FDXR, FIS1, FKBP2, FLNA, FMNL3, FN1, FOXC2, FSTL1, FTH1, GATAD2A, GATAD2B, GCLC, GINS3, GINS4, GLS, GNA13, GNAI2, GNAS, GNPNAT1, GOLIM4, GPATCH11, GPN1, GPX8, GSTO1, HBD, HDAC1, HDX, HEXIM1, HMGA1, HMGCS1, HMOX2, HNRNPAB, HSPA2, HSPB1, IARS1, IGFBP7, IKBKG, IL18, IQGAP2, ISG20, ITCH, ITGAV, ITGB1, KARS1, KIF11, KPNA2, KPNB1, KRT1, KTN1, L1CAM, LACTB2, LAMP2, LASP1, LDLR, LETM1, LGALS1, LGALS3BP, LIMCH1, LMO7, LOX, LOXL1, LPP, LRP1, LSM14B, LSM8, LUC7L, MAP3K20, MARCKSL1, MARS1, MATN2, MAVS, MESD, MFGE8, MID1, MIF, MMP14, MRPL13, MRPL19, MRPL49, MRPS15, MRPS22, MSLN, MTNAP1, MVP, MYH14, MYO18B, MYOF, NADK2, NAP1L1, NAT10, NCAPH, NDUFB1, NDUFB11, NECAP2, NEDD8, NELFA, NHLRC2, NIFK, NMT1, NNT, NRAS, NTPCR, NUCB1, NUCKS1, NUFIP2, NUP107, NUSAP1, OSBPL10, OTUB1, PABPC1, PALM, PAPOLA, PAWR, PAX8, PBXIP1, PCBD1, PCLAF, PDLIM2, PDLIM5, PDLIM7, PEA15, PEPD, PGRMC1, PGRMC2, PHLDB1, PLCB4, PLIN2, PLOD2, PLOD3, PLP2, PLRG1, PLS3, PMPCB, PNN, PPME1, PPP1R12A, PPP2R2A, PPP2R5D, PPP2R5E, PRDX5, PRKD3, PRMT1, PRPF19, PRPF8, PRRC2A, PSG1, PSMB5, PSMB7, PSMD1, PSMD14, PSMD6, PURA, PXDN, QSOX1, RAB10, RAB11FIP1, RAB1A, RAB6A, RAB7A, RAB8A, RABL3, RACGAP1, RACK1, RANBP3, RARS1, RBM27, RDH14, RECQL, RHOG, RIC8A, RIPK1, RNF181, RNPS1, RPL10, RPL10A, RPL12, RPL21, RPL23, RPL24, RPL32, RPL37A, RPL38, RPLP1, RPN1, RPS17, RPS19, RPS27L, RPS9, RRP1, RRS1, RSU1, RTN4, S100A13, S100A16, SACK1D, SAR1A, SCP2, SDCBP, SEC13, SEC16A, SEMA3C, SERPINE1, SF3A2, SFSWAP, SHC1, SKP1, SLC25A24, SLC25A3, SLX9, SMAD2, SNRNP200, SNX1, SOD2, SPARC, SPDL1, SPECC1L, SPTBN1, SRI, SRP19, SRPK1, SRRM2, SRSF3, STARD9, STAT1, STK3, STX16, SUGT1, SUZ12, SWAP70, TACC1, TACC3, TAGLN, TBCA, TCP1, TFPI, TFRC, TGFB1I1, TGFB2, TGFBI, THBS1, THRAP3, TMEM109, TMEM263, TMOD3, TMPO, TNC, TNPO1, TOMM6, TOP2A, TP53I3, TPM1, TPX2, TRA2A, TRAPPC1, TRIM3, TRIP6, TRMT1, TSN, TTC1, TUBB3, TUBB8, U2AF2, UBE2S, UBQLN1, UBR5, UCHL3, UFC1, UNC45A, USO1, USP17L3, USP39, USP8, UTP18, VAPA, VAPB, VCAN, VPS35, VRK1, WARS1, WASF2, WNT5B, WRNIP1, YME1L1, YWHAG, ZC3H11A, ZNF207, ZNF638, ZNF687, ZNRD2, ZYX

Column: 12974_2026_4003_MOESM1_ESM.xlsx-Aβ_SAA27_vs_Control-Gene_symbol
Genes (332): ACO1, ACTR1B, ADAM9, AGPS, AGRN, AHNAK, AJUBA, AK6, AKR1B1, ALCAM, AMOTL2, ANXA1, ANXA3, ANXA4, AP2A1, AP2B1, AP2M1, AP3S1, API5, ARHGAP18, ARHGEF1, ARPC2, ATG3, ATP6AP2, BAG6, BANF1, BAX, BCAT1, BCL2L1, BNIP1, BNIP3L, BZW2, C12orf57, CALD1, CANX, CAPN1, CAVIN1, CCDC80, CCN1, CCN2, CDC42, CDH13, CDKN1C, CETN2, CHAF1B, CIAO2B, CIT, CLIC1, CLTC, CNN2, COL18A1, COL1A1, COL1A2, COL4A2, COL6A1, COMMD3, COPB1, COPG1, COPG2, CPA4, CRTAP, CS, CSE1L, CTNNA1, CTNNB1, CTSA, CTSB, CTSD, DDAH2, DEK, DHPS, DKK3, DLGAP5, DNAJA1, DYNC1H1, ECH1, EDC4, EDF1, EFCAB5, EFL1, EHD1, EHD2, EIF3K, EIF4G1, ELK1, ELOB, ENSA, EPRS1, ERCC6, ESYT1, ESYT2, ETFA, FAU, FDPS, FDXR, FIS1, FKBP8, FLNA, FN1, FOXC2, FSTL1, FTH1, GINS3, GLRX, GNA13, GNAI2, GNPNAT1, GPATCH11, GPX8, H2AZ1, H2BC26, HBD, HEXIM1, HIRIP3, HMGA1, HMGA2, HMGCS1, HMOX2, HSPA13, HSPB1, IARS1, IDH3A, IGF2BP3, IGFBP7, IL18, IRF2BPL, ISG20, ITGB1, KARS1, KDM2A, KIF11, KPNA2, KPNB1, KRT1, KTN1, L1CAM, LAMTOR1, LAMTOR5, LARP4, LDLR, LETM1, LGALS1, LGALS3BP, LIMA1, LIMCH1, LMO7, LOX, LOXL1, LRP1, LRPPRC, LUC7L, MAP3K20, MAP7D3, MARCKSL1, MARS1, MATN2, MED20, MESD, MFGE8, MIA3, MIF, MMP14, MOB1B, MRPL49, MRPS33, MRPS9, MSLN, MT-CO2, MTNAP1, MVP, MYO18A, MYOF, NAA50, NAP1L1, NAT10, NDUFB11, NDUFS5, NECAP2, NEDD8, NEU1, NIFK, NNT, NOL10, NPEPL1, NRAS, NTPCR, NUCB1, NUFIP2, NUP107, NUSAP1, OSTF1, OTUB1, OTUD6B, PAWR, PBXIP1, PCBD1, PCLAF, PDLIM2, PDLIM5, PDP1, PEPD, PGRMC1, PGRMC2, PHLDB1, PIN1, PLAA, PLCB4, PLOD3, PLRG1, PLS3, PMPCB, PNN, PPCS, PPME1, PPP1R13L, PPP2R5D, PPP3CA, PRDX5, PRKCA, PRMT1, PSAP, PSG1, PSMD6, PSME2, PTMS, PURA, PXDN, QSOX1, RAB10, RAB11FIP1, RAB1A, RAB1B, RACGAP1, RANBP3, RBM27, RECQL, RFC5, RHOG, RIC8A, RIPK1, RNF181, RNF2, RNPS1, RPL10A, RPL21, RPL24, RPN1, RPS15, RPS17, RPS27L, RSU1, RTN4, S100A13, S100A16, SAR1A, SCP2, SCYL1, SDCBP, SEMA3C, SEPTIN10, SERPINE1, SF3B1, SH3BGRL, SLC1A5, SLC25A3, SLX9, SMC4, SNAP23, SNRNP200, SNX1, SOD2, SPC24, SPECC1L, SPTBN1, SRP19, SRPK1, SRRM2, STAT1, STK3, SUCLA2, SUMO2, SWAP70, TACC1, TAGLN, TBCA, TFPI, TFRC, TGFB1I1, TGFB2, TGFBI, THBS1, THRAP3, TMEM109, TMOD3, TMPO, TNC, TNPO1, TOMM6, TP53I3, TPM1, TPM4, TPX2, TRMT1, TSN, TTC1, TUBB3, TUBB8, TXLNG, U2AF2, UBE2N, UBE2S, UBQLN1, UBR5, UCHL5, UFC1, UNC45A, USP39, USP8, VAPA, VAPB, VARS1, VASP, WASF2, WNT5B, WRNIP1, YME1L1, ZC3H11A, ZEB2, ZNF207, ZNF638, ZNRD2, ZYX

Column: 12974_2026_4003_MOESM1_ESM.xlsx-Aβ_SAA27_vs_Aβ-Gene_symbol
Genes (41): ACTA2, AP3S1, ARAP1, BASP1, CARHSP1, CDK4, CNOT2, DES, ENO2, ESYT2, FAU, GMFB, H2AC21, HGS, IGF2BP3, ITGAV, KDM3B, MACF1, MACROH2A2, MRPL15, MRTO4, NDUFV1, NEDD8, NHLRC2, NME2, NUP50, OSMR, P3H3, PAFAH1B2, PGM3, PRMT1, PTK2, PUS7, RABL3, RPS23, SET, TIMM22, TMPO, TMSB4X, TOMM6, U2SURP

Column: 12974_2026_4003_MOESM1_ESM.xlsx-Aβ_SAA27_EGCG_vs_Aβ_SAA27-Gene
Genes (179): AAMDC, ABCB6, ACO2, ACOT9, ADAMTS1, ADI1, AGRN, ALCAM, AP2A1, AP2B1, AP3S1, API5, APLP2, APP, ARF5, ARF6, ASNS, ATG13, ATP5MF, AXL, B2M, BAG6, BANF1, BASP1, BGN, BTF3, BZW2, CALD1, CAT, CCN1, CD44, CISD1, CLTC, CLU, CNN1, COL18A1, COL1A1, COL1A2, COL4A2, COL8A1, COPB1, COPG1, CPA4, CRYZ, CS, CSPG4, CSRP2, CYB5R3, CYCS, DDAH2, DKK3, DNAJA3, DNASE2, DYNC1H1, EFL1, EIF3K, EIF4G1, EIF4G2, FBN1, FHL1, FIS1, FN1, FSTL1, GCAT, GFM1, GLUD1, GNA13, GNAI2, GPC1, H1-10, H2AC21, HBD, HLA-A, HSPA13, HSPB1, HSPG2, IGF2BP3, INHBA, ISCA2, ISG15, ISG20, ITCH, ITGA3, ITGAV, KIRREL1, KPNB1, KRT1, KRT17, KYAT3, L1CAM, LDLR, LIMS1, MARCKS, MATN2, MCAM, MCCC2, MFGE8, MGAT1, MMP14, MRPL15, MRPL49, MRPS17, MRPS31, MXRA8, MYL7, NDUFA10, NDUFA2, NDUFB11, NDUFB3, NDUFB4, NDUFB9, NDUFS1, NDUFS3, NFKB2, NIPSNAP1, NTMT1, NUP107, OAT, OGDH, OLFML2A, PCDHGC3, PDCD1LG2, PDHA1, PGK1, PLAT, PLAU, PLD3, POP1, PPAT, PTK7, PTPRF, PTX3, PXDN, RAB10, RAB11B, RAB5C, RAB7A, RHOG, RPL13A, RPL27A, RPL32, RPL36, RPS17, RPS23, S100A13, SAA1, SAR1A, SDHA, SEC22B, SEMA3C, SERPINE2, SF3B1, SIL1, SLC25A3, SLC25A6, SNRNP200, SPOCK1, STRN3, TAGLN, TFPI, TFRC, TGFB2, TGFBI, THBS1, THBS2, TIMM8A, TIMP2, TNC, TNPO1, TOMM6, TOR1AIP2, TPM1, TRIM23, TRNT1, TSLIG3A, UACA, UBR5, VCAN, WNT5B

Column: 12974_2026_4003_MOESM2_ESM.xlsx-Aβ_SAA27_vs_Control-Gene_symbol
Genes (494): AAMDC, ABCE1, ABHD14B, ACLY, ACOT1, ACTG2, ACTN1, ACTN2, ACTN4, ADAR, ADD1, ADGRL2, ADPRS, ADSL, ADSS2, AGPS, AHNAK, AK1, AK2, AK3, AKAP13, AKR1A1, ALB, ALDH18A1, ALDH5A1, ALDH7A1, ALDOA, ALDOC, AMPD2, ANXA6, APEH, ARF5, ARFGAP1, ARFGAP2, ARHGAP36, ARHGDIA, ARL10, ARMC10, ARPC1B, ARPC5, ARPC5L, ASNS, ASRGL1, ATG13, ATIC, ATP5F1C, ATP5F1D, ATP5PD, ATP5PF, ATP6V1H, ATXN2L, BABAM1, BAG6, BCLAF1, BPNT1, BZW2, C1orf198, CALB1, CALD1, CALM1, CAND1, CAPN1, CBR1, CBR3, CCDC51, CDCA8, CDK5, CDK6, CDKN2AIP, CDKN2C, CELF1, CEP170, CEP44, CFDP1, CHGA, CHLSN, CHMP1A, CIAPIN1, CLPX, CLTC, CNN3, CNP, CNPY2, COG6, COPG2, CPD, CPE, CPOX, CPVL, CPXM1, CRKL, CROCC, CSE1L, CSK, CSNK2A1, CTNNB1, CTSB, CTTN, CUTA, CYCS, CYGB, CZIB, DBNL, DDAH1, DDAH2, DDC, DDX50, DHPS, DHX40, DHX9, DIABLO, DLD, DNAJA1, DNAJB11, DNAJC3, DNPEP, DPP3, DPYSL2, DPYSL3, DPYSL4, DPYSL5, DRAP1, DUSP12, DUT, ECI1, EDF1, EEF1B2, EIF2S2, EIF3D, EIF4A3, EIF4B, EIF4E, EIF4G1, EMC2, EMILIN1, ENO2, ENSA, EPB41, ERLEC1, ERO1A, EXOSC5, EZR, FABP5, FAU, FBLN1, FDPS, FDXR, FKBP1A, FLII, FOXK1, FRG1, FSD1, FUBP3, G3BP1, GABARAPL2, GATC, GCDH, GDI1, GDI2, GGCT, GLO1, GLOD4, GLS, GMPPA, GNB1, GNPDA1, GOT1, GPI, GRB2, GSR, GSS, GSTP1, GTF2I, GTPBP4, H1-0, H1-6, H2AZ1, H3-7, HARS1, HBD, HCFC1, HDGF, HDGFL2, HIBCH, HINT1, HSPA1A, HSPA8, HSPA9, HSPE1, HTRA2, IARS1, IER5, IFT27, IGF2BP3, IGSF3, IK, IMPA1, ISG20L2, JPT1, JPT2, KATNAL2, KIF21A, KPNB1, KRT1, KYAT3, L1CAM, LAMTOR5, LANCL1, LAP3, LARS1, LASP1, LDAH, LDHA, LDHB, LETM1, LGALS3BP, LIG3, LLPH, LRPPRC, LRRC47, LSM3, LYPLA1, LYSMD1, LZTFL1, MAD2L1, MAK16, MAP2K6, MAP4, MAPT, MAT2A, MATR3, MCCC1, MDH1, MDH2, MDP1, MEIS1, MFGE8, MICAL1, MIF, MMP2, MRPL14, MRPL16, MRPL17, MRPL20, MRPL3, MRPL43, MRPL44, MRPL49, MRPS18B, MRPS26, MRPS9, MTFP1, MTHFD1, MTHFD2, MTHFS, MTPN, MYO18B, MYO1B, NACAD, NAT10, NAXE, NDUFA5, NDUFS3, NDUFS4, NDUFS8, NEDD8, NIPSNAP2, NIT2, NME1, NMT1, NMU, NNT, NOLC1, NPEPPS, NSFL1C, NTPCR, NUCKS1, NUP107, NUP54, NUTF2, OLA1, OPA1, OR4K3, OXCT1, OXSR1, PAFAH1B2, PAFAH1B3, PAK2, PCBD1, PCBP2, PCNP, PDAP1, PDCD11, PDCD4, PDCD5, PDLIM4, PDXP, PEBP1, PEPD, PFAS, PFKM, PFN1, PFN2, PGAM1, PGK1, PGLS, PHOX2B, PITPNA, PITPNB, PLAA, PLIN3, PLOD1, PMVK, POGLUT2, POGZ, POLDIP3, POLR2D, POR, PPA1, PPIE, PPIL1, PPIP5K2, PPM1F, PPP1CC, PPP1R12A, PPP5C, PRCP, PRDX2, PRDX3, PRDX4, PRDX6, PRKDC, PRKRA, PRPF4, PRPF6, PRSS12, PSAT1, PSMA2, PSMA3, PSMA6, PSMD14, PSME1, PSME2, PTBP1, PTBP2, PTK7, PTMS, PTPN12, PYM1, QARS1, QDPR, QPRT, QTRT1, RACGAP1, RAD23A, RAD23B, RANBP2, RBBP7, RBKS, RBM14, RDX, RHOT2, RIDA, RNASEH2B, RNH1, RNPEP, RO60, RPEL1, RPL10, RPL15, RPL21, RPL23, RPL23A, RPL31, RPL32, RPL39, RPS21, RPS26, RPS28, RPS8, RRS1, RSL24D1, RTCA, SAFB, SAP30BP, SARNP, SART3, SCG2, SCRN3, SDCBP, SDF2, SEMA3C, SEPTIN14, SEPTIN3, SEPTIN4, SET, SF1, SF3B1, SF3B6, SFSWAP, SGSH, SH3BGRL, SH3BGRL3, SH3BP1, SH3GLB2, SLC25A12, SLC25A22, SLC25A6, SLTM, SMS, SNRNP200, SNRPB, SNX12, SPTAN1, SPTBN1, SRM, SRSF1, SRSF10, SRSF6, SSR4, STK24, STMN1, STXBP3, SUCLG1, SUCLG2, SUGT1, SUMO1, SUMO2, SYNPO2, TAGLN2, TAGLN3, TBCA, TFAP2B, TFAP2D, TFRC, THAP11, THUMPD3, TIMM8A, TKFC, TLN2, TMOD3, TMSB10, TMSB4X, TOMM20, TP53BP1, TPD52, TPI1, TPM1, TPPP3, TPT1, TRIM25, TSN, TUBA4B, TUBB2B, TUBB3, TUBB4B, TUFM, TXN, TXNDC17, TXNL1, UBAP2L, UBE2D3, UBE2I, UBE2K, UBE2N, UBE2V2, UBQLN1, UBXN7, UCHL1, UFC1, UGDH, UNC45A, UPF1, USP14, VARS1, VAT1, VCL, VDAC2, VGF, VPS35, VPS4A, VPS4B, WARS1, WASF2, WIPF1, XRCC1, YME1L1, YTHDF2, YWHAB, YWHAE, ZC3H11A, ZNF638, ZNRD2, ZPR1

Column: 12974_2026_4003_MOESM2_ESM.xlsx-Aβ_SAA27_vs_Aβ-Gene_symbol
Genes (58): ACLY, ACTA1, ACTG2, ALDH16A1, CBX2, CCDC137, CCT6B, CSE1L, CTSC, DCTPP1, DNM1L, ECI1, EEF1B2, ENSA, FLNC, GATC, GDI1, GNG8, GTF2A1, GTF2E2, H2AC4, HAUS5, HNRNPH2, HPCAL1, HSPA4, KRT1, KYAT3, LRRC40, MFHAS1, MRRF, NCLN, NOL12, OGT, PFDN4, PFN1, PFN2, PPIA, PPME1, PRC1, PRDX3, PSMC2, RABL3, RBBP4, RPL10, RPL38, SLC25A5, SNRNP200, SNRPC, SRP9, SSR4, STRN3, TBCA, TOMM20, TUBA4B, UBE2I, VPS26B, ZNF277, ZNF598

Column: 12974_2026_4003_MOESM2_ESM.xlsx-Aβ_SAA27_EGCG_vs_Aβ_SAA27-Gene_symbol
Genes (541): AAMDC, AATF, ABHD10, ABHD14B, ACLY, ACO1, ACOT7, ACTA1, ACTG2, ACTN1, ACTN2, ACTN4, ACTR3, ACYP1, ADAMTS1, ADD1, ADD3, ADGRL2, ADPRS, ADSS2, AGK, AGPS, AHCY, AHSA1, AK2, AK3, AKR1A1, ALDH18A1, ALDH1B1, ALDH7A1, ALDOA, ALDOC, ALYREF, AMPD2, ANXA5, ANXA6, AP2B1, APEH, API5, APP, ARF5, ARHGAP36, ARHGDIA, ARMC10, ARPC1B, ARPC2, ARPC3, ARPC4, ARPC5, ARPC5L, ATG13, ATP1A1, ATP5PD, ATP6V1F, ATP6V1H, BAG6, BAZ1B, BCAP31, BCAT1, BCLAF1, BPNT1, BRK1, BZW1, BZW2, C1QBP, CAD, CALB1, CALD1, CALM1, CAND1, CANX, CAPRIN1, CAPZB, CBX2, CDC37, CDK6, CFDP1, CIAPIN1, CKAP4, CKB, CLPX, CLTC, CNN3, COPA, COPB1, COPG1, COPZ1, CORO1A, COX6B1, CPOX, CPSF3, CPXM1, CRISPLD1, CRK, CRKL, CRMP1, CROCC, CS, CSTB, CTPS1, CTSB, CTTN, CUL3, CYCS, CYGB, DBNL, DCTPP1, DDAH1, DDAH2, DDB1, DDX59, DDX6, DFFA, DHPS, DHX40, DNASE2, DNM1, DNM3, DPP3, DPYSL2, DPYSL4, DPYSL5, DRAP1, DTD1, DTX4, DUT, DYNC1H1, DYNLRB1, EBNA1BP2, ECI1, EDF1, EEF1A1, EEF1A2, EEF1B2, EIF3J, EIF3K, EIF4A2, EIF4B, EIF4E, EIF4G1, EIF4G2, EIF4H, ENO1, ENOPH1, ENSA, EPN1, EZR, FABP5, FAHD1, FASN, FDPS, FEN1, FH, FIS1, FKBP1A, FKBP3, FLOT1, FUS, G3BP1, GABARAPL2, GART, GCH1, GDI1, GDI2, GET3, GGCT, GLO1, GLOD4, GMFB, GNPDA1, GOT1, GOT2, GPI, GRB2, GRHL1, GSDME, GSR, GSS, GSTP1, GTF2A1, GTF2A2, GTF2I, H1-5, H1-6, HADH, HARS1, HDGF, HDGFL3, HIBCH, HMGCS1, HMOX2, HNRNPH2, HPCAL1, HPRT1, HSPA1A, HSPA4, HSPA8, HSPE1, HTRA2, IDH1, IDH2, IER5, IGF2BP3, IGFBP2, IGFBPL1, IKBIP, ILF2, IMPA1, IRF2BP1, IRGQ, ISOC1, JPT2, KATNAL2, KIF11, KIF1A, KIF2A, KIFC1, KPNB1, KYAT3, LAMP2, LAMTOR1, LAMTOR2, LAMTOR3, LAMTOR5, LARS1, LASP1, LDHA, LDHB, LIG3, LRPPRC, LRRC47, LRRC59, LSG1, LSM12, LSM3, LSM4, LSM8, LTA4H, LTV1, LYPLA1, LYSMD1, LZIC, MAD2L1, MAK16, MAP1LC3A, MAP4, MAPK14, MAPT, MARS1, MAT2A, MAT2B, MCM2, MCM4, MCM6, MCM7, MCTS1, MDH1, MDH2, ME2, MFHAS1, MICAL1, MIF, MKI67, MOB1B, MRPL14, MRPL43, MRPS26, MSH2, MSH6, MSI2, MT-CO2, MTAP, MTHFD1, MTREX, MYEF2, NAMPT, NAP1L1, NAP1L5, NAPA, NASP, NAT10, NCAM1, NCSTN, NDUFAF4, NDUFB11, NEDD8, NELFB, NLN, NME1, NNT, NPEPPS, NSF, NSFL1C, NSUN2, NT5DC2, NTPCR, NUCKS1, NUDT3, NUDT5, NUFIP2, NUP210, OLA1, OTUB1, OXCT1, OXSR1, PAFAH1B2, PAIP1, PAK2, PAPSS1, PARK7, PCBD1, PCBP2, PCNA, PCNP, PCSK1N, PDAP1, PDCD11, PDCD5, PDXP, PEBP1, PEPD, PFAS, PFDN6, PFKM, PFN1, PGAM1, PGAM5, PGK1, PGLS, PGM1, PITPNA, PITPNB, PLD3, POLR2D, PPA1, PPAT, PPIA, PPIH, PPIL3, PPIP5K2, PPM1F, PPME1, PPP1CA, PPP1R7, PPP2CA, PPP2R1A, PPP3CA, PPP4C, PRC1, PRDX1, PRDX2, PRDX3, PRDX5, PRDX6, PRPF6, PRPF8, PRSS12, PRUNE1, PSAT1, PSMA2, PSMA3, PSMA4, PSMA5, PSMA6, PSMA7, PSMB1, PSMB2, PSMD5, PSME1, PSME2, PSPH, PTBP1, PTBP2, PTCD3, PTK7, PTMS, QARS1, QPRT, RAB14, RAB3GAP2, RAD23B, RAD51C, RAMAC, RANBP3, RAP1GDS1, RARS1, RBBP4, RBKS, RBM8A, RBP1, RCC2, RFC4, RFC5, RHOT2, RIDA, RNASEH2B, RNPEP, RO60, ROCK1, RPL13A, RPL15, RPL18, RPL18A, RPL28, RPL29, RPL34, RPRD1A, RPS21, RRM2, RRS1, RTCA, RTN4, RWDD1, SAE1, SAP18, SAR1A, SARM1, SART3, SCFD1, SDF2, SEC11A, SEMA3C, SEPTIN3, SEPTIN4, SEPTIN5, SERPINB6, SET, SETD7, SF1, SF3A3, SF3B1, SH3BGRL, SH3BGRL3, SH3GLB2, SKP1, SLC25A1, SLC25A12, SLC25A22, SLC25A5, SLC25A6, SNRNP200, SNRPA1, SNRPC, SNX12, SOD1, SOD2, SORCS1, SPAG7, SPECC1L, SPTAN1, SPTBN1, SRP72, SRRM1, SRRM2, SRSF6, STAM, STAT1, STIM1, STMN1, STRN, SUMO1, SUMO2, SUOX, SWAP70, SYNPO2, TACC3, TAGLN2, TAGLN3, TBCA, TFRC, THRAP3, THYN1, TIMM13, TIMM8A, TKFC, TMEM263, TMOD1, TMPO, TMSB10, TMSB4X, TNPO1, TOR1AIP1, TP53BP1, TP53I3, TPI1, TPT1, TRMT61B, TSN, TSR1, TUBB, TUBB2A, TUBB2B, TUBB3, TUBB4A, TUBB4B, TUFM, TWF2, TXN, TXNDC17, U2AF2, UBAP2L, UBE2I, UBE2K, UBE2N, UBE2V1, UBE2V2, UBFD1, UBQLN4, UBR5, UBXN7, UCHL1, UCHL3, UFC1, UGP2, UHRF1, UMPS, UNC45A, UROD, USO1, USP11, USP14, VAPB, VARS1, VBP1, VCL, VDAC2, VDAC3, VPS26A, VPS35, VPS4A, WASF2, WBP2, WDR48, WIPF1, XPNPEP1, YWHAB, YWHAE, YWHAQ, YWHAZ, ZNF207, ZYX
